Paper: PMC9218654 (part 2 of 4)
Source: Rummagene, which extracts columns of genes from supplementary tables. Genes are given as human symbols even where the study used another organism, and not in the table's order.

Column: ADVS-9-2200818-s026.xlsx-BxPC3_exonSV_25_specific_HCG-Unnamed_4
Caption: Somatic Mutations in Cancer (COSMIC, see URLs)[ 30 , 31 ] (Tables S5 and **S6**)  Supplemental Table 6  Click here for additional data file
Genes (25): ERBB4, DLAT, RRAS2, SDHD, MAP2K4, RIPK4, CDKN2B, AHNAK2, TNC, SMAD4, MLLT3, PSIP1, TMPRSS2, TFDP1, CDKN2A, NFIB, QKI, PAX8, TIMM8B, PRKN, MX1, TEK, MTAP, PTPRD, KDM4C

Column: ADVS-9-2200818-s026.xlsx-PANC1_exonSV_17_specific_HCG-Unnamed_4
Caption: Somatic Mutations in Cancer (COSMIC, see URLs)[ 30 , 31 ] (Tables S5 and **S6**)  Supplemental Table 6  Click here for additional data file
Genes (17): LMNA, PDSS2, CDKN2B, DNER, CDKN2A, RECQL4, GNAS, AKT2, PPFIBP1, DSCAM, COL3A1, RRAS2, SMARCA4, MTAP, GSK3B, ZNF780A, DICER1

Column: ADVS-9-2200818-s014.xlsx-Genes_list-Unnamed_4
Caption: (upregulated 363/1629 and downregulated 313/1629) compared with HPDE6C7, including TP53, SMAD3, PDGFA, etc. (Table **S14**)  Supplemental Table 14  Click here for additional data file
Genes (1277): VPS35L, GPHN, DDX60L, GRAMD2A, HS6ST1, KDM4C, BCDIN3D, IFNAR1, KIFC1, GALNTL6, AIPL1, SPOCK1, MAU2, SRBD1, GLTP, CNTN1, AGR2, ZNF574, SNAI1, ZNF668, STPG1, UBTD1, GLIS3, EDIL3, MBD1, SEL1L3, ETNK2, HAUS7, CAAP1, PCDHA3, ATOSA, FAF1, MACROD1, VLDLR, ZNF121, PAK1, CD36, LUC7L, UBALD1, EPN1, SPACA9, KAZN, FER, IFT54, LRP11, ADCY9, KCTD2, BLTP3A, SPR, BANP, TAMM41, PUDP, ADPGK, PRELID3B, SYNGR3, PRSS12, MSTO1, BBX, TMEM106B, CRIM1, ANK1, DACH1, RNLS, TNRC6C, CHAF1B, ARHGAP17, SLC39A14, HEPACAM2, ABCA1, ATP10B, FRMD4A, LRRC49, NEK10, LMBR1, FTO, MED14, SAE1, PPP3CA, PAM, STT3B, ABCD3, LMBRD1, TTLL11, SLC6A8, KIAA1549, SIAE, MYH13, CDIN1, IARS2, TYW1B, EML6, DAGLA, FUNDC1, MRPL10, EPB41L4B, RAB9B, TYMP, ANK3, PHETA2, ATP5IF1, MAP4, NEU2, CBLB, ARL2BP, MYLK, SORL1, CLDN12, AMZ1, DNAJB4, STARD3NL, PRCP, AHCY, NDUFA6, TOMM5, EXOC6, NEMP1, EHBP1, SLC35G1, QSER1, EFCAB6, CLUH, MOB3C, LATS1, CCSER2, LRRIQ1, ASB9, PHLDA1, DHX38, LSAMP, RPS6KC1, PRSS50, GDPD2, GXYLT2, SMG7, TMEM87B, RAD50, NUP153, SCAI, SNX32, GATAD2A, ZSWIM4, DENND1B, GON4L, LAMC1, PAX2, OSGIN2, CHMP7, PNPLA8, DGKE, MPL, ARNT2, SLC25A34, GABPB1, CD44, COX16, RAI1, ZNF518A, ERAP1, NPTN, RPL11, PCDHA11, DHX9, TRIQK, GLRA2, EPRS1, ST8SIA1, AHNAK, SDC1, KCNN3, JUP, COL4A1, ZNF627, MTMR2, GOSR1, RPS15, CCNB1IP1, CCDC66, GNAS, SNED1, FBXL13, COP1, REPS2, TANGO2, HM13, MAML1, CPSF4L, CYP11A1, PDE11A, COPB1, PHYH, TNIK, YIPF2, MFAP3, USP31, R3HDM2, RPL19, FOXA2, MTHFD1L, ZNF629, DLGAP1, BRD8, SYNE1, ZC3H14, DDO, FCGBP, PRDX2, TOX2, PARP11, MID1, EIF2AK4, GYS2, PIGX, FLG2, HRC, MINDY2, LAMA3, PTEN, SREBF1, LGALS3, NOC4L, KLF13, C1QTNF2, ARL5A, DRC11, MCRS1, TSPAN18, TMSB4X, QSOX1, PLCB1, SPCS1, KDM4B, CRISPLD2, RNF111, CAPZB, PRG4, PPIL6, MRPS22, TAF11, FAM161A, FAM76B, CSNK1E, MRPL2, ZFHX3, TENM1, TPMT, SOCS2, KDM5B, NEGR1, PLXDC2, SUPT16H, NRCAM, STIM1, SLC6A6, MSI2, UTP11, RIPOR2, KLHDC2, LRRC17, SMDT1, RCSD1, APLN, NCAM2, NOS1AP, COX7A2L, KLRD1, NTAQ1, MATCAP1, ADAM32, METTL6, MYO1E, PPP4R4, MRPL44, AMPD1, LMNA, EPB41L5, GPC1, MRPL28, ENPP3, GPR20, RGS20, STAG2, CHRNE, MBTPS2, IQCE, SLC44A1, ADAR, SNRPB, SERPINE3, MDN1, CENPO, NPHP4, AAGAB, PKD1L2, DLGAP5, RBMS3, NDUFB9, PACSIN1, BCORL1, PRSS23, TRIP13, KCNJ15, MRTFA, RUNX1, SCAPER, COL3A1, CHRNA3, ANTXR1, UBE3D, RXFP2, MRPS35, RBMX, WASL, NUDT16L1, CLASP2, TMEM182, ARHGAP42, RNGTT, GJB2, CHMP1B, COA6, SLFNL1, REN, ANXA4, NADK, ERICH6B, SSR1, RASA3, TSHZ1, AZIN1, CARS1, CACNA1D, UBE2F, CD5, ATAD2, NEO1, BCAS1, C10orf143, GMDS, FBXO10, FBRSL1, MINK1, VIP, DNAJC18, LARGE1, JAK1, ACACB, EFR3A, CMTM7, ZC3H3, MKNK1, MAP3K1, ACOT13, MOV10L1, KRCC1, ZNF646, RPF2, RTN2, TBC1D8, GPR132, REST, DTNA, SLC39A8, DENND1A, GINS1, DLGAP3, CREB3L2, SYTL3, C9orf43, GTF2H5, DPH6, C16orf90, MYL12B, PDE10A, MROH5, VAPB, DHX16, PDS5A, PAX7, ABCB10, TFDP2, SERPINI1, WFDC5, ALG10B, NKAP, KCTD17, ZNF584, LRRC20, OCIAD1, MTRR, UBLCP1, C3orf38, NIPA1, SLC25A14, PSG4, AANAT, MELK, TBC1D22A, USP9X, PARD3, YY1, UQCC2, LYRM2, SMAP1, PDE4DIP, SPAG6, KIF13A, PCDHA2, NCF2, CNIH3, TRPM1, WRAP53, CHRNA5, NWD2, TMEM238, TLCD5, SELENOH, MTNAP1, CHD6, SIPA1L3, FH, GTF2H3, TC2N, ARHGEF28, HMGA2, EBF1, SIDT1, MYOM3, MAML3, CENPP, APOOL, MAP3K5, ZNRD2, CCDC85C, SLC35D2, PCDHA4, PIGC, NECTIN1, FOXF2, FAM13A, FAM117A, APPL1, STAT3, POLE3, SLF1, EXO1, ZNF337, SSR3, SPATA24, TSPAN14, WASF2, HAPLN1, ABLIM2, CLNS1A, RAB11FIP4, KRT83, DSE, RAP1A, POLI, SOAT1, MAP4K4, PAFAH1B1, RFX3, FAM53A, VWA8, BOD1L1, HIF1AN, NEDD4L, DSN1, BARHL1, GLT8D1, VPS37C, MGST1, ANKUB1, TENT4B, PIAS1, RIF1, CSF3R, TPBG, MYLK3, SLC35A1, SHOC1, BMP7, TRAPPC9, PCSK6, HOOK2, NXT1, PAPPA, GTPBP10, MCU, DAPK1, HIPK3, NGFR, ARHGAP12, PCDHA13, TRIM5, CD99L2, CDH6, BTBD18, PIK3CB, PCCA, CFAP90, MECOM, HOXD8, BRAF, GFER, CACNA1A, CDYL, CFL1, BRD7, YWHAZ, PPP4R2, PHTF1, DOCK8, CDKN2C, TOM1L2, SARDH, FAM81A, C17orf67, ORAI1, ARMC3, REC114, TYSND1, LTBP1, BBS2, PIP4K2A, R3HCC1L, DDOST, STIL, SYNJ2, CIB4, PTPRB, CCNG2, LRP5, PRPF19, MBP, LRRC8B, TBC1D9, CAGE1, GABPB2, PMFBP1, HDAC9, KLHL15, RELL1, SMIM15, NF2, CRYBG2, AMBRA1, ZNF554, NME8, URI1, MYO1F, MRE11, TCF12, PCDHA1, ARHGAP10, MTMR3, CACNA2D1, SLTM, N4BP2, DPYD, RUBCN, ZFP64, NARS2, ATRNL1, TBXAS1, TMED3, CMTR1, NUP155, GABARAPL1, ZNRF3, TNFSF11, NOB1, DMBT1, SCMH1, EIF1, ITGB3BP, SKAP1, EXOC2, ACOT7, MAGED1, PXDNL, CIB1, PPM1N, CTNNA3, SLITRK3, SLC7A7, RNF144A, A4GNT, ATG12, PRPF40B, THADA, ST18, STK39, CFAP161, RBM43, ZW10, JADE1, SMYD3, CYRIA, GPR135, TP53, TRIM45, M1AP, LRRC46, TSC22D3, TTC21B, DGKB, BCAR3, SCLT1, CEP128, CCNJL, MTFR1, RFX2, RNF44, GPRC5A, ARL6, SSBP2, ACACA, PRPS2, MLX, SRPK1, SOCS3, DSCAML1, ARPC1A, ZFP41, SPAG9, CD163L1, CEP162, S1PR3, DENND3, GIPC1, ZNF556, SMIM12, DST, TIAM2, ASS1, PCDHA12, ZNF280D, TSPOAP1, CDC20, TMEM131, KIF3C, CGGBP1, NIPBL, PARP6, TREX2, LRIG1, USP22, RALBP1, VWA7, SLC26A8, ZIC2, WWP1, GORASP2, PUS10, LYPD1, STK3, ARHGAP24, PAPSS2, UBR2, MRPS14, PFKFB3, SMIM24, USP1, TMTC2, PTGR2, NEBL, GNAL, NEK4, SH3PXD2A, PCDH19, NOM1, STX17, HUS1, LRP1B, CFHR1, PPEF1, SHPRH, MFAP5, CYBC1, RGS4, ASB4, BACH2, AKR1D1, SCFD2, ZSCAN25, FMC1-LUC7L2, COL4A5, C17orf107, LMF1, NME5, KAT7, CEP57, SETD2, SLC20A2, TAF4B, MCPH1, RB1, ACCS, PNCK, FCMR, CERKL, H2BC14, GNAO1, ATP6V0A2, SMOX, KAT6A, EPDR1, VAV3, EHBP1L1, ST14, SMPD2, ACTR5, PAQR5, LDHA, DRC9, PGM2L1, SMYD4, SLC25A48, IFT43, RETREG3, TP53TG5, MED28, DEPDC1, TWF2, PLA2G6, STPG2, LSM6, PLK5, MTERF4, ICE1, RPRD2, ADD3, EXOSC9, ARHGAP32, MYO10, KLHL32, TK2, THSD4, IL1RN, ARID2, MID2, BACH1, ZFR2, SPRED1, GGCT, DNAJC8, SAA4, CENPU, ZNF581, PRKCA, CCDC39, SFXN5, SYS1, POLR1F, PLXNA2, PKM, MASP1, FAM217B, SLC10A7, PARP8, REEP3, TCOF1, RPL36, DEPDC1B, NSUN4, VPS13B, VPS18, PCDH9, ADSL, ZNF551, ZSCAN5A, ABI3BP, PTPRE, ERCC6L, FABP6, RPL28, DDX41, UPP2, CD83, IL1RAPL1, TTYH3, LARS2, DNAAF10, MOCS2, MUS81, NEDD4, HSD11B1L, LRRC9, VPS13D, PPP1R3D, DNMT3B, MAP3K4, TNFAIP8, PRKAG2, CABLES2, CCDC93, B4GALT7, MRPL42, DOK3, CHD9, ITGB4, FBXO17, PPM1K, LDHC, SEMA4B, ITPR2, RNF212B, STX2, TMEM158, EIPR1, EIF2B1, GLIPR1L2, PTPRO, ZNF396, ARMC12, GPR4, SATB2, ADCY4, EIF5, MYO15B, RPS6KA2, SLC37A3, MAMLD1, APTX, MAFF, ZNF595, TEX261, PRKCI, CYP27C1, ABCC1, FNDC5, INKA2, ZFPM2, FHIP2A, GAREM1, SMIM19, TSC1, GBE1, RS1, MRPS15, KLHL31, CLIC4, FAM177B, ZBTB47, CDCA2, ARL11, LONP1, RGMB, FBXO38, ZDHHC17, ANKRD42, BTBD1, RIPOR1, RSRC1, PYCR2, CCR7, CNIH2, TRPM4, MBOAT1, AMPD3, MTUS2, PGF, GPRASP2, SAP18, ETF1, RUSC2, BRD4, PDE12, LANCL3, TMTC3, KCNIP4, TBL1X, GCSH, GSN, SEC14L1, DNAJC15, MUC16, ADAP2, SLC25A5, HESX1, DNM3, PRKCH, SLC22A23, TNRC6A, ADCY3, SH3TC2, IKZF2, PSMD11, UQCR11, COL27A1, ASB2, RIOK1, CNTNAP2, GNL3L, DAZAP1, NOP56, CEBPZ, APC, MYO1D, VWA2, TMEM33, ZNF638, AP2A1, EFCAB5, ZNF407, UTRN, CYTH4, ADCY7, ARID1B, YIF1A, GNA11, SARS2, PAIP2, TMEM38B, ATG16L2, VPS50, FAM184B, SH2D6, PKD1L1, PITPNB, ENPEP, CYLD, UTS2B, FYTTD1, DIAPH2, KIF1B, NCAPH2, SMAD3, ALPK2, JPH3, SNU13, AHSG, BROX, ASXL2, MXI1, SMIM2, RASGEF1A, COBLL1, NCKAP5, CFAP46, SMPX, ATP2C1, ANKRD28, ERCC3, ADGRV1, SMCHD1, STAC3, H2AC14, PSMC3IP, WFDC3, ATG9B, RDH12, ABCB7, NBEA, BTBD10, CTNND1, SF3B1, PKIB, UFD1, CYTH3, TIMM29, NR2F2, HVCN1, LAMA1, TSPAN32, FBXL2, TSPAN12, PABPC4, RPGRIP1, LIMD1, KIRREL3, FUBP1, EXOC3L1, PCDHA7, CD52, FGF12, GGTLC1, GFI1B, DPY19L1, TMEM120B, SEC61A1, GLIPR1, DNAH10, SFSWAP, ANKRD40, ELOVL5, ATAD5, LRRFIP1, PTGES2, SLC60A1, PRDM2, CDKN2AIP, PGAP6, CFAP206, TEFM, UTP25, TAF3, SLC28A3, INTU, DOP1B, RGS10, AP5Z1, POU1F1, MSL2, ZNF580, FRG2C, PRDM4, CIRSR, SPA17, SSH2, KYNU, ANO3, TRIM22, BCL7A, RNF128, PATJ, ABHD12, CCNK, TBC1D30, CUX1, FAM222B, ZNF674, TRMT2B, CCDC167, IFT38, FAM110D, NPAS3, SMC6, STIM2, GPD2, HEXD, SRPX, NFATC1, SLC2A9, MRFAP1, CKLF, PTPRD, PTPN2, SLC25A30, FOXP1, NRF1, DMD, PYGB, RPS10, RRP15, TTPAL, AFDN, CPD, PTGER1, LCOR, PARVB, ZNF365, ITSN1, CCDC30, ZDHHC14, FRRS1, CRY2, H2BC13, RPS19, SEMA6B, TXNDC16, H3C10, PRSS53, PAX8, PPP2R5E, PFN2, STK17B, AK4, HSPA12A, MAN1A2, TSPAN2, COG7, PTGR3, TMC1, DTNB, RSBN1, DNAAF4, CDC45, GLS, ATL1, NEB, DGKH, WDR11, SMAD1, MTSS1, FILIP1, CHD2, DNAJC5B, SAA2, ZMIZ1, MMP2, CD38, POLK, RIN2, PKN2, ARHGAP40, LARP1, SYT12, TRAK1, EDA, SUCO, LPAR6, SDK2, SCAND1, SH3KBP1, COL20A1, CRTC1, ITGB1, CIMIP2B, POLA1, SLC23A2, LRCH3, LIMA1, HOXD3, ETV6, KIF17, FAM89B, PRKCE, ABCA4, CEP120, LGALS8, EPM2A, TRMT6, ENTPD1, MTF2, SLC25A10, GLRA1, MID1IP1, SLIT3, KLHL4, MSX2, ZCCHC8, C8orf88, TFAM, XXYLT1, ST3GAL4, LAS1L, PPIH, CRADD, ZMYM2, ATP7A, UHRF2, FREM2, ADGRG6, ATP5PD, KCNAB1, ZNF318, FKBP5, ALDH4A1, ASAP2, TXNRD1, PRKG1, SLC71A1, AGA, OPA3, EPHX1, CENPV, TTLL12, PMF1, TMEM270, TMEM9B, CEP290, SLC6A15, UBE2G1, GRK5, GRIA4, C1orf226, RTTN, PLA2G4A, PDE7A, KCTD12, OSBPL9, BORCS5, CADPS, CSGALNACT1, NET1, HMGN5, USB1, SSUH2, GALNT2, ANKRD12, KLC4, GALK1, LRBA, SOCS6, PHC2, PAPOLG, CWC27, ERBB4, RELCH, CANX, SYN3, PSMA1, FUZ, THAP10, ADAT2, SLC4A5, FBXL17, CDK5R1, ELMO2, FGD4, TRPM8, FKBP4, H2AC13, SCO2, ZNF85, COL5A1, RHOD, CAPG, ITGA9, TFB1M, PPP1R18, JAZF1, ANO10, HIBADH, TMEM63A, NDUFAF7, ZBTB45, RNF40, SERAC1, CLNK, EEF2KMT, PDGFA, HACD2, SMC5, TMEM131L, TMX2, PDE3B, SLC35B1, CCDC106, INVS, NONO, PIN4, MCCC2, PYCARD, SAMD13, STRIP1, ACAP1, WDR44, SKAP2, GPR61, TMED10, SPMIP4, DEPDC5, PCGF5, PALM2AKAP2, EPAS1, COL11A1, ZNF25, BRAT1, RANBP1, NLRP9, MBD5, ANKS3, PLB1, ARMC5, IL24, KIAA1671, TADA2A, KIF16B, CERT1, TAFA2, SASH1, KMT2D, APBB2, OSTM1, XYLT2, TMEM177, ASF1B, TMIE, FBXO4, KIAA0825, SLC35F2, ATP11A, RASAL2, PHF20

Column: ADVS-9-2200818-s014.xlsx-Significantly_changed_in_PANC1-GeneName
Caption: (upregulated 363/1629 and downregulated 313/1629) compared with HPDE6C7, including TP53, SMAD3, PDGFA, etc. (Table **S14**)  Supplemental Table 14  Click here for additional data file
Genes (547): NR2F2, HOXD3, TP53, MBTPS2, UTRN, SNAI1, CHMP1B, RUNX1, C8orf88, PRKAG2, GTF2H3, CYBC1, PSG4, REPS2, SLC25A48, CCSER2, PYCARD, ZNF595, DIAPH2, SIDT1, PPEF1, SLC25A14, ARID1B, TTLL11, SAMD13, TNFAIP8, ZDHHC14, TREX2, AHCY, JUP, ARMC12, LRP1B, MAMLD1, MECOM, PDGFA, METTL6, VAV3, FOXP1, PCDH19, CCDC106, SLC22A23, CCDC39, PRKCH, GPR20, PCDH9, LGALS3, TFAM, SEMA4B, PCDHA12, SERPINE3, FAM13A, MACROD1, NME8, EPDR1, KYNU, SKAP1, BMP7, ALPK2, NOB1, CD36, SLITRK3, MCPH1, PRDM2, SMIM2, CDKN2AIP, TC2N, LYRM2, HSD11B1L, COA6, NOS1AP, ETV6, HRC, PKD1L1, GLIPR1, WDR11, DNM3, ZNF365, PDE11A, PAX2, MYOM3, MID2, GABPB1, ABCB7, ANK3, GPC1, EPB41L4B, STARD3NL, ITGB4, MUC16, EEF2KMT, TPMT, PRPS2, DNAJB4, MID1, NEO1, CYTH4, SCFD2, ANO3, TRIQK, STAG2, RGS4, PYCR2, TBL1X, FOXA2, BCAR3, RAB9B, MYO1E, FGD4, PLA2G4A, MAGED1, SEMA6B, PIN4, PPM1K, FCGBP, CACNA1D, NWD2, DGKH, HIPK3, A4GNT, ANXA4, EML6, ZNF396, AK4, SLC39A8, PPP3CA, GGTLC1, CSNK1E, NUP155, RNLS, DDX60L, ASB4, TBXAS1, ARMC3, KLRD1, ATL1, PTGER1, FRG2C, PRKG1, COL3A1, HDAC9, AMPD1, STX2, SLC10A7, PCDHA3, CACNA2D1, ARHGAP40, SLC2A9, ABCA1, ANKRD12, TRPM8, SLC60A1, COL11A1, MAP3K5, SARS2, DST, C10orf143, SNU13, ZNRF3, UTP25, CYLD, CEP162, LDHC, LRRFIP1, FABP6, KCNN3, NEB, PTEN, SSUH2, TMEM158, ASB2, CACNA1A, FLG2, MROH5, GLTP, TMEM33, DNAH10, SNX32, TRIP13, DLGAP3, GLIPR1L2, NFATC1, FBXL13, NCF2, CCDC167, DAPK1, DENND1B, SMPD2, SMAD3, AFDN, SOCS2, SLC35F2, AHNAK, MAFF, ARHGAP12, CD83, SRPX, ZNF518A, GNAO1, SPAG6, PKD1L2, VLDLR, PLCB1, CD163L1, MFAP5, ARHGAP24, SLIT3, PKIB, COX16, FCMR, NONO, TBC1D8, LRRC46, RS1, TMIE, APOOL, SPA17, ZMIZ1, GAREM1, JAZF1, NGFR, RNF128, PALM2AKAP2, TPBG, SMAP1, CYP11A1, COL5A1, PCDHA4, PPP4R4, ATP5IF1, ZBTB47, DSE, B4GALT7, PTGR2, EBF1, PCGF5, HMGN5, CRYBG2, ZNF407, TNRC6C, FUZ, SEL1L3, STAC3, SYN3, COBLL1, LRP11, TSPAN14, KCTD12, KLHDC2, PAPPA, SPMIP4, NCAM2, SLC28A3, LAMA1, LPAR6, KIF16B, GALNT2, EIF2B1, SHPRH, LRRC17, PHETA2, BBX, ZNF581, ZFR2, ZNF556, ADGRV1, PTPRO, ARHGEF28, ADGRG6, MMP2, MTUS2, JPH3, PRSS12, PLXDC2, MBP, PTPRE, RELL1, KIF3C, RAB11FIP4, SATB2, NIPBL, TSPAN12, NRCAM, GSN, ADCY9, EPB41L5, PGM2L1, EPM2A, FKBP4, RFX3, TMTC2, ASAP2, ENPEP, ACOT13, AZIN1, MELK, QSOX1, C17orf107, ZFHX3, EPHX1, NEU2, HIBADH, PPIL6, GATAD2A, CCR7, M1AP, PTGR3, LARGE1, ATG9B, LRIG1, AGR2, FRRS1, TIAM2, TSPAN2, TOM1L2, ADCY4, DPY19L1, KAZN, CDYL, FBXO10, TTLL12, LARS2, PCDHA11, CAAP1, RTN2, HOXD8, RGS20, RASAL2, AIPL1, CFAP46, TTC21B, VIP, BORCS5, SDC1, PYGB, N4BP2, LYPD1, VPS13B, LAMA3, DLGAP1, ZFP41, CCNG2, TRIM5, FOXF2, DSCAML1, ZNF318, TRMT2B, H3C10, HEPACAM2, MAML3, GLRA2, KIAA1549, DTNA, ADCY7, HMGA2, SLC7A7, ADAP2, ARL11, MAML1, THSD4, CYRIA, SH3TC2, CFHR1, SLC25A34, LAMC1, DPYD, GFI1B, RBMS3, SPAG9, PTPRD, TMED3, DENND1A, SLFNL1, GJB2, CARS1, MASP1, FAM117A, SPOCK1, LRP5, CFAP206, FAM161A, SMC6, IL1RN, ACCS, SFXN5, SYT12, KCNJ15, KIF17, NEBL, NME5, SLC44A1, PLXNA2, RPS6KA2, GPRASP2, LMBRD1, RGS10, RPL28, TMEM63A, NECTIN1, SMIM24, CNIH2, RTTN, CDK5R1, TRPM1, FRMD4A, PAPSS2, SLC35G1, FH, ERBB4, CFAP90, CMTM7, CD5, ABCA4, BCAS1, ASS1, ADPGK, SIAE, GNAL, EDA, NF2, TXNDC16, CRADD, ABCD3, FTO, PRKCA, DRC11, PARP11, ZNF25, CYTH3, RNF144A, KLHL4, MTRR, PACSIN1, TXNRD1, ALDH4A1, RASGEF1A, ARL6, NEGR1, CNIH3, KLHL31, FBXO17, ZNF85, MYO1F, WFDC5, COL4A1, GLIS3, DACH1, PTPRB, FNDC5, YIPF2, PCSK6, APLN, OSTM1, PRKCE, RPF2, KRT83, ST18, GPR4, PAX8, PRG4, AGA, AMZ1, DMD, DDO, COL4A5, MTSS1, ANTXR1, PGF, SAA2, MOB3C, PUDP, BCORL1, NIPA1, MGST1, PHLDA1, SOCS3, REN, KIFC1, SAA4, GFER, CSGALNACT1, PRDX2, SMPX, MYH13, GRK5, MCU, UPP2, LSAMP, GMDS, ARPC1A, MRPS35, POU1F1, TAMM41, ATRNL1, ZFPM2, SYNJ2, POLA1, DOP1B, EDIL3, ANK1, CERKL, ARHGAP32, BCDIN3D, CCNJL, SEC14L1, CIMIP2B, ATP11A, EFCAB6, SMOX, ATP10B, EXO1, HAPLN1, DNAJC5B, ADAM32, IKZF2, PRSS53, POLI, BACH2, CRIM1, MSX2, SHOC1, GABPB2, VWA2, GABARAPL1, CYP27C1, PPM1N, FBXL2, ITPR2, ERCC6L, ZSWIM4, RAI1, TNFSF11, DMBT1, C1orf226, PDE3B, FBXO4, WFDC3, ZNF551, LRRIQ1, TOX2, PAQR5, RPGRIP1, MYO1D, INKA2, SNED1, IL24, LANCL3, AHSG

Column: ADVS-9-2200818-s014.xlsx-Significantly_changed_in_BxPC3-Unnamed_4
Caption: (upregulated 363/1629 and downregulated 313/1629) compared with HPDE6C7, including TP53, SMAD3, PDGFA, etc. (Table **S14**)  Supplemental Table 14  Click here for additional data file
Genes (531): FAM13A, CAGE1, LPAR6, NGFR, H2AC14, NCAM2, AHCY, SREBF1, SOCS2, STAG2, RNLS, ENTPD1, MBOAT1, SDK2, MOB3C, SH3TC2, MYOM3, NBEA, ARHGAP24, INKA2, FBXO17, DIAPH2, MBP, TXNRD1, RRP15, CHD6, MAGED1, KIF3C, MMP2, SH2D6, EPM2A, GALK1, DSCAML1, KYNU, SLC35G1, CHRNA5, ATG9B, TMEM177, DENND1A, HEPACAM2, PCDHA12, PARP8, CD83, NME8, PRKCH, DOCK8, PUDP, PRPS2, PRSS12, PYCARD, LDHC, PCDHA11, KLRD1, TMEM131L, HOOK2, ST18, TREX2, HS6ST1, PRDM2, JUP, TMEM238, FBXO4, LRRC20, NEGR1, KIF16B, CYP27C1, ABCB10, PPM1N, MFAP5, FCGBP, PHLDA1, MAMLD1, CFAP161, ZNF551, SERPINI1, FLG2, ANO10, RPS6KA2, TMED3, IL1RN, TRIM5, PHYH, GPR4, JAZF1, CACNA1A, MYO1F, NCAPH2, RASA3, PKIB, TRIM22, PATJ, BACH1, ZNRF3, GPR132, ZNF556, TRPM4, GNAO1, COL3A1, SHOC1, ADAP2, RAI1, KRT83, WASF2, CDIN1, PAPSS2, TBXAS1, FOXF2, ETV6, PAQR5, ICE1, ANK3, RASGEF1A, PMFBP1, POLA1, TRMT2B, SRPX, EPHX1, ITGA9, RNF128, LDHA, KRCC1, YIF1A, GNL3L, PFKFB3, ABCA4, NEB, FAM117A, SMYD3, ZNF574, EPRS1, LRRIQ1, PTPRD, SNAI1, FRMD4A, UBTD1, RAB11FIP4, FAM53A, UTRN, IFT38, DAPK1, SLC28A3, KLHL32, PNCK, ARHGAP32, PIGX, FGD4, CENPO, CYP11A1, RANBP1, TSPAN32, TMEM9B, FH, SLC25A10, ABCB7, PIGC, ARHGEF28, ANKRD12, PLXDC2, ARNT2, TTYH3, DTNA, ADGRV1, LMF1, PCDHA13, FUZ, EEF2KMT, AFDN, CHD2, GXYLT2, VPS35L, DLGAP1, STX2, EXOC3L1, TPMT, APOOL, CHRNA3, TNFSF11, CCDC39, TYW1B, PAX7, TOM1L2, PAPPA, DNM3, LONP1, SIPA1L3, RPL28, ERCC3, PCDH19, ARHGAP10, KCTD17, LSAMP, NUP155, ZNF337, CCDC106, MECOM, PARVB, LTBP1, PRSS23, ST14, EXOSC9, CACNA2D1, VPS13D, AIPL1, MINDY2, COL5A1, ADCY4, PLA2G4A, SNU13, EFR3A, IL24, USP31, METTL6, MGST1, PCDHA1, ENPP3, CTNNA3, BMP7, FAF1, CTNND1, NR2F2, SLC35A1, FRRS1, SOCS3, KAT6A, SYNJ2, B4GALT7, WASL, MTSS1, ALPK2, KCNN3, DNAH10, PCDH9, DGKH, KDM4C, CFAP206, CBLB, PRKAG2, HSD11B1L, ZBTB47, SMAD3, SH3KBP1, MYO1D, IARS2, AHNAK, UPP2, SAMD13, SMIM12, MSTO1, ADCY3, SLC60A1, FREM2, ARHGAP42, MYLK, ACOT13, LRIG1, CHD9, MYH13, ZNF518A, PARP11, FGF12, SEMA4B, ERAP1, HVCN1, SLC2A9, COL20A1, MXI1, TSPOAP1, SEMA6B, SYNGR3, STIM2, MBTPS2, SIDT1, ST3GAL4, ERICH6B, CYTH4, TAF3, EIPR1, EFCAB6, TYMP, PSMD11, SCFD2, CDKN2C, NEDD4, PDGFA, MROH5, LYPD1, VPS13B, LIMA1, RSBN1, TLCD5, DRC11, NEDD4L, BORCS5, LAMA1, DPYD, DRC9, ADD3, NWD2, NONO, BCDIN3D, SNX32, TMEM38B, GRAMD2A, PIN4, TC2N, RNF44, ACCS, GJB2, SKAP1, SSBP2, KLHL15, CCNJL, GALNT2, SLC7A7, MAP3K1, ZFPM2, PRDX2, DST, TSC22D3, ABI3BP, TYSND1, ADAM32, DEPDC5, XXYLT1, RIN2, ZNF25, COL27A1, C9orf43, EXOC6, TP53TG5, ENPEP, S1PR3, HAPLN1, TRAK1, UTS2B, UTP11, UQCC2, ARHGAP12, PSMA1, NET1, SPMIP4, PCDHA2, SMPX, SLC20A2, DACH1, CLIC4, LRRC17, ABLIM2, FKBP5, RPS19, ZNF85, AANAT, MCU, C8orf88, SLC25A5, RPS6KC1, LRRFIP1, SLC39A8, ASB4, LANCL3, ALDH4A1, ERCC6L, SHPRH, AMZ1, TAMM41, EDIL3, COL4A1, CENPV, GNAL, HSPA12A, KIAA1671, TRIP13, KIAA1549, NEBL, RNF144A, CDYL, ANKUB1, CD5, RPGRIP1, TMTC2, DNAJC5B, FKBP4, PYGB, SYT12, ZNF595, WFDC3, CRISPLD2, PCDHA7, EPDR1, ITGB4, NECTIN1, RGS4, KLHL4, CNIH3, PSMC3IP, C1QTNF2, LAMC1, SLITRK3, ZNF396, SLC6A6, LAMA3, DHX16, SDC1, ERBB4, CYRIA, PLXNA2, ATP10B, SARDH, SLC71A1, CSGALNACT1, TBL1X, SORL1, NEO1, VWA2, A4GNT, SARS2, HDAC9, PTPRO, ARID1B, PYCR2, NRCAM, IKZF2, GRK5, STAC3, EIF2B1, DGKB, FUNDC1, ASB9, COBLL1, TMIE, PTPRE, GTF2H3, N4BP2, FAM177B, RGS10, JADE1, SUPT16H, TXNDC16, COA6, AGR2, VAV3, RGS20, HOXD8, HMGN5, PLB1, TRPM1, SAA2, EML6, GPRASP2, TSC1, MTRR, ADGRG6, STIM1, BCAS1, KCNJ15, DMD, TMEM158, MID2, WFDC5, TMEM182, PPEF1, EXO1, JPH3, CDH6, DAGLA, C17orf107, GDPD2, CFAP46, ZNF581, GGTLC1, RASAL2, ZNF365, SMIM24, BBX, SH3PXD2A, QSOX1, ACACB, MAP3K5, PFN2, CRYBG2, ANXA4, ATOSA, PACSIN1, CNTN1, ADSL, RAD50, FOXA2, RHOD, WRAP53, MRE11, SPOCK1, UHRF2, PDE10A, TFAM, STK3, PALM2AKAP2, CMTM7, TENM1, LRP5, HMGA2, ANK1, PRG4, SMC5, VLDLR, MAP3K4, WDR11, MYO15B, ARHGAP40, SLC25A34, ANTXR1, BCORL1, CRADD, TOMM5, NCKAP5, HIPK3, PPP4R4, FCMR, PTPRB, TP53, GPR20, SOAT1, NEK10, DNAAF4, KIRREL3, FBXL13, ZSCAN25, AGA, CERKL, EBF1, APLN, PMF1

Column: ADVS-9-2200818-s022.xlsx-BxPC3_A2B-GeneName
Caption: cells (1291/1314 vs 767/696, p < 0.05) (Figure 2c and Figure S4b–d and Table **S10**)  Supplemental Table 10  Click here for additional data file
Genes (917): SHISA9, HTR2C, MYH10, ME2, NBEA, NBEAL1, AIRIM, CDR2L, ELAC1, EFNB1, OGT, SLC22A3, CEP70, ZNF202, RXYLT1, MZT2A, PROSER3, LRRC75A, CT83, CFAP68, RBBP8NL, LILRA6, ZNF215, RPS6KA2, SOX17, KCNH5, GJA5, ZRANB3, ROBO4, SCGB2B2, POLE4, ARHGEF3, CACNG8, DICER1, ERC2, LYRM4, SPMIP4, DRGX, TMEM263, MEGF6, RAMACL, DNHD1, LRRC37B, EFCAB6, GUCY1B1, PHLPP2, FOXL2, ZNF22, RLIM, DHRS7, NSMCE4A, SERPINA3, GET1, CTAGE8, PARP11, GALNT9, RNF128, PLGLB2, RDM1, AKAP13, GPRASP1, CD22, TEX14, ESYT3, PRDM2, RAI14, RRM1, TMTC4, TPCN1, ERICH6B, AGRN, NNMT, EGR2, ERG, HES7, PLAG1, RPL28, GCNT1, HMOX1, TENM4, CLSPN, MMP28, ZNF287, RALGAPB, HTR3A, RNF43, JPH2, NOPCHAP1, FGF12, JADE1, PXDN, SH3YL1, EVA1C, KANK1, CTRC, CSGALNACT1, MRAS, ADAMTS9, SDR42E1, FRY, LOXL4, RASAL1, ARHGAP33, MRO, MAP10, UCK2, SLC16A2, BCL11B, NALF2, GRB10, PLCH2, TOM1, TDP2, C1orf198, NPSR1, KCNJ6, ETFRF1, COL6A1, SIPA1L2, CAVIN3, PLAC9, RANBP17, MAF, ATXN1L, RGCC, SRPX2, IGBP1, MCMBP, ANKK1, AK7, PWWP3B, WWOX, POU2AF3, RDX, CLMN, PSMB2, POU2AF1, DSP, TRIM5, CACNA2D3, ADAMTS16, POTEF, ZNF599, MRPL17, TPMT, KLK11, SMCO4, CTAGE9, ZCCHC24, FAM24B, NPHP3, PTPRB, AIM2, ZNF467, CLDN16, CLMP, ESAM, PPARGC1A, PAN3, TEAD3, ZNF843, CCDC169, LRRC4B, BRSK1, ALDH9A1, ZMYM5, IL11, ZNF783, C1orf174, NKD1, FNDC3A, SYNE4, PYCARD, TOX, CRYAB, FHIT, GLB1L2, IQCK, ATRX, CACUL1, FBXW10B, MED20, NME9, LYPD1, RAP2A, SHH, LNX2, TMEM255B, MSANTD2, STK40, CYB5R2, BACH1, SPTLC2, RSAD2, TIGAR, APCDD1L, TMC7, USP16, TG, BRWD3, MZT2B, TULP1, EPHB1, JOSD2, PFAS, ALOX5AP, SULT4A1, DOCK8, TFAP2E, SLCO2A1, ARHGEF16, KMT2B, PGBDF, GJB3, MRPL19, ARHGAP20, MBP, SOX6, TACC2, VSTM5, ARHGAP40, TAF1, RAD51AP1, BDKRB1, TSN, KIF4A, CHST11, RCBTB2, RBM11, KRABD2, CCT5, MRPS11, RGPD2, HMGN5, DRC10, TVP23C, SLC36A4, ZNF644, GRAMD1A, SYTL4, CMBL, GPRC5B, GGACT, ZNF292, POSTN, FAM133A, N4BP2L1, CDYL2, GPRC5C, SDR16C5, HBG2, KATNAL1, ZNF516, ACP1, TXNL4A, EGLN1, ENOX1, DENND2A, MBTPS2, LMNTD1, DCDC2, MMEL1, FGF18, KATNIP, EIF1B, SNRNP48, UTS2B, RTN1, TMPRSS15, STX1B, BMP6, POU3F1, NUP155, LMBRD2, LRRC38, IGSF11, NEK2, SMPX, MOCS1, RNASET2, NHERF1, APOOL, GPRASP2, LGI4, CKAP4, HPS1, FGFR2, HNF4A, SDIM1, PLEKHF2, CCN2, MGST3, DACT2, PUS1, EPSTI1, EIF5AL1, RNF144A, TBX3, OVCH2, PSTK, SLC2A9, PWP1, CTU1, USH1G, KNOP1, OMA1, ABTB3, C1orf216, CDX2, KLK13, TRIM22, ZC3H12C, ARHGAP25, MLYCD, PXYLP1, NPFFR2, NLN, MCF2L, FXYD5, LSM10, CEP126, HPN, GRTP1, SF3A3, OSBPL3, TNFRSF19, SKP2, ZNF595, TAF10, PRXL2B, RRP8, TNFSF11, KLK1, PTPRH, CADM1, CHIC1, ZMAT1, GUCY1A1, GJB4, STS, DIXDC1, EFR3A, TMC5, ITGB1BP2, TSPAN6, REEP4, CXCL14, TCAF1, PJA1, RADX, SGTB, CYSLTR1, SPRTN, VKORC1, APLP1, FARS2, TADA1, PCDH19, COL4A2, C1QTNF3, FOXF1, NIFK, EPHA10, KRABD3, RASA3, CERKL, TMEM86B, MKLN1, SPATC1L, ZC4H2, HOXD11, ERCC6L, SLC22A2, BEX5, TNFRSF14, ZNF596, DIAPH2, FDXR, ARHGAP22, HOXD8, KCNQ3, ZBTB32, BRIX1, RNFT2, CACNA1C, UNC5CL, TMEM178B, SLC8B1, PPP1R3G, SACK1B, TSC22D1, HES5, ALOXE3, NOD2, NLGN3, CYRIA, KIAA0319, MX1, MAG, TIMP3, DENND11, SYNE3, ZNF302, DHRS11, PSMG1, SLC30A1, WSCD2, TPP1, NFE2L2, TEAD4, PITX1, HES4, RASL10B, GJB7, CD300C, SCN1B, ACKR4, FOXK1, SRPRB, DLG3, YRDC, VPS35L, TPRG1L, SMAD9, ITGAD, SH3BGRL, RPIA, FHAD1, USP28, CDH26, YAE1, ID2, NHLRC1, MYO5B, ZNF711, TRAF5, BCAT1, MX2, HSD3B7, FAM124A, RITA1, PRDM16, NUAK1, RTL6, FAM110B, TCF4, IKZF5, YBEY, ARMS2, PBDC1, DNAH8, IPO5, IFT70A, NSMCE1, COX7B, RGS10, SULF1, RASD2, PROM1, HYLS1, MAP9, PPP2R3A, KRCC1, FXYD3, SYCP2, SMIM21, KCNIP3, LPL, ZNF398, TRIM6, FRMD4B, KAT8, EPS8L1, CATSPER3, SOD2, SDS, AGMAT, VGLL3, COPRS, RBP1, SMAD4, MYO1D, TMEM71, ALKBH6, GNL2, GCNA, RAD1, AMER1, SREK1, CHM, OSBPL2, LAIR1, RADIL, ATP8A2, GRAMD1B, EN2, DNAAF11, BRI3BP, TMF1, STX2, ELF1, ANKRD10, MEX3C, GDPD2, TMEM132B, PABPC3, DPYSL3, SLC46A3, HOXD9, FOXO4, TRIML2, NEK3, IST1, EPDR1, EPHA1, ASPDH, MAPK4, TLX3, SLC6A14, FFAR2, GDNF, MYCN, OSCP1, FAM171A1, ZNF282, NME8, ABHD2, CFAP300, RGS4, ZNF813, OPHN1, NCKAP5, RAB37, LILRB3, TTC13, NKG7, MYL5, FTCD, FAM204A, CDRT4, CCND3, PHACTR3, C12orf75, RTL5, DGKQ, CRMP1, TMEM98, KCNJ15, BCL9, ZNF485, TFEB, TRIM3, MGAT5, SLAMF9, MED12, CPLANE1, SPEF2, ENPP3, NCAPD3, FYRD1, ACADSB, IGSF9, CPLX1, FOXL2NB, MMP17, ZNF141, TSPAN9, ADPRHL1, PLEKHA1, SLC18A2, ITGAX, ARHGEF4, BTBD16, MMP2, GAB2, PPP1R3B, NTF3, CAB39L, SMIM12, WDR43, BCO2, IL13RA2, DOCK2, TMEM238, MRTFB, KIRREL2, EVC, ADGRD1, ABCB7, ALDH1L2, INSYN2B, SIK2, CLYBL, LSR, SYT17, DDI2, C19orf81, PRICKLE4, TIAM1, GJB1, SMPD1, HEPHL1, SCN3B, IL17D, FAR2, CAPNS2, CHCHD7, COX6B2, TMC4, XDH, GPR141, PTPRR, TREM1, PRKCD, RIC8B, C1orf122, PIN4, NTN1, KCNK5, PNPLA4, SPDL1, C14orf132, CMTR2, PDE10A, ALG13, ZNF32, SAMD11, LENG8, NREP, SDSL, SDHD, RAB6B, CPPED1, RNF144B, GJB2, PEX12, ISOC2, GRIN2C, HSPA13, TSPO2, PRKN, CLIP4, CDH13, HOXD13, COL4A1, TFDP1, NAP1L2, CHST4, ISG20, NUTM2E, MAP3K7CL, STIM1, HMX3, GCFC2, MDFI, CFAP45, FHIP2B, INPP5B, SLC4A4, KLK8, KCNG2, TMCO1, AFDN, MAFB, GALNT14, DGKH, MAST4, RDH13, ARV1, SHISAL1, MYT1L, HAPLN3, SLFN5, HS6ST1, PRKCG, OTOP3, FARP1, RAB19, ANXA11, SLC49A3, FICD, PARVB, ITGAM, PKNOX2, CAGE1, FKBP4, TTC34, MT1F, TULP3, DLEU7, PER1, ZBTB7C, PUDP, THSD1, GAS2L2, CAPNS1, GALC, CXorf65, BYSL, DCHS1, CNOT3, OAS2, FGG, NALCN, LPCAT2, C17orf75, GJB6, BUB3, SERTM1, PRUNE2, RHBDL3, EFHD2, SAMM50, ZDHHC20, LONRF2, OGDHL, MAGEE1, FOXN3, PMP22, EPB41L4A, DEF6, RASL11A, GJB5, BAG3, SHISA2, KRABD5, NONO, COX18, SLFN13, PDZD8, SLC37A2, ATP6V0E2, CACNA2D4, TMTC1, SYT5, SDC2, BMPER, PRKAA2, COL8A2, DNAAF3, BBS7, ENTPD3, HCST, RHNO1, CCND2, CDH4, NMNAT3, UBAC2, FOXC2, CACNG6, FOXM1, FOXI1, RFC3, SCARB1, MARVELD3, KCNH1, TDO2, EHD3, ZNF267, CCT6B, WTIP, OSCAR, NPHS1, CBY2, KDM1B, CLCN1, CALB2, C10orf88, PPP1R12C, GPRASP3, ULK1, DUSP23, VWA5A, ZNF624, LCP1, MAP3K9, FAM89A, CENPV, ZNF214, FSAF1, TIAL1, SLC12A3, ZFAND3, EIF3F, PKD1L3, SEC23IP, SLC1A3, KLK10, TRMT61B, PNPLA3, VPS36, TRAPPC3, POU2AF2, ZNF239, NRIP1, STX7, IRS2, PRKCZ, ZNF620, VSIG2, PIGM, SPART, FAM168B, POF1B, PPP1R1C, TESC, MT1E, RBM8A, FKBP9, TSPAN8, NLRP14, ICE1, RHCG, DMKN, MGAM, COX7A1, B3GALT5, PROM2, AR, DYRK4, SATL1, INPP5F, L3MBTL1, MTMR8, DISC1, CLDN1, TCP11L2, PRRG4, KLHL4, YY2, CFAP20DC, MAP3K4, FAIM, GTF3A, LPAR6, TMEM51, IRAG2, CUZD1, WDR11, NLRP2, ZNF19, SLC41A2, SPIN4, CNRIP1, COL6A2, CDC42EP5, CCL2, TSNAX, ACAT2, ZNF425, FEZ1, ATP7B, KLK7, DNAH3, CETP, LPIN3, DCLK1, NEK11, OLFML1, PSMD11, TMEM18, CMPK2, ARHGEF35, UTP11, PRKCH, OSER1, WDR27, ADAM20, ZNF365, PNO1, JAM3, STARD8, ACOT13, PPFIBP2, SMS, THNSL2, SLC25A35, MPHOSPH6, GARRE1, CAPN14, FREM2, RPS4X, AMOT, RPP40, CCDC74A, IL2RG, EEF1AKMT1, CLIP3, WNT5A, FKBP5, LBH, ARR3, GRK5, CLPSL1, DTX1, MRPL57, PCMTD1, PRSS8, IFT52, WASF3, GNAO1, WNT5B, TP73, CCDC68, LCA5L, ZNF354B, TCAF2, ITM2B, ELMO1, ENPP1, CES1, SLFN11, RBM33, EXOSC9, PDZD11, LRAT, SAYSD1
